Paper: PMC11488312
Source: Rummagene, which extracts columns of genes from supplementary tables. Genes are given as human symbols even where the study used another organism, and not in the table's order.

Column: ACEL-23-e14270-s002.docx-4-Gene
Genes (10): ACTB, CDKN1A, CDKN2A, GLB1, JAM2, LMNB1, OCLN, PROM1, RAD21, SOD1

Column: ACEL-23-e14270-s002.docx-6-AAK1
Genes (69): ABI3, ACLY, ADCK5, AGT, AKR1B1, AKT1, ALOX15B, AR, ARPC1B, ASF1A, ASPH, ATF7IP, ATM, AURKA, AXL, BAG3, BCL6, BHLHE40, BLK, BLVRA, BMI1, BRAF, BRCA1, BRD7, BTG3, CAV1, CBX7, CBX8, CCN1, CCND1, CDK1, CDK18, CDK2AP1, CDK4, CDK6, CDKN1A, CDKN1B, CDKN1C, CDKN2A, CDKN2AIP, CDKN2B, CEBPB, CENPA, CHEK1, CKB, CPEB1, CSNK1A1, CSNK2A1, CTNNAL1, CXCL1, DDB2, DEK, DGCR8, DHCR24, DHX9, DLX2, DPY30, DUSP16, DUSP3, E2F1, EHF, ENDOG, EPHA3, ERRFI1, ETS1, ETS2, EWSR1, EZH2, SELENOH

Column: ACEL-23-e14270-s002.docx-6-FASTK
Genes (69): CIP2A, CXCL8, FBXO31, FOS, FOXM1, FOXO3, FXR1, G6PD, GAPDH, GATA4, GKN1, GLB1, GNG11, GRK6, HDAC1, HDAC4, HEPACAM, HIVEP1, HJURP, HK3, HMGB1, HRAS, HSPA5, HSPB2, ID1, ID4, IFNG, IGFBP1, IGFBP3, IGFBP5, IGFBP6, IL1A, ING1, ING2, IRF3, IRF5, IRF7, ITGB4, ITPK1, ITPKB, ITSN2, KCNJ12, KDM4A, KDM5B, KL, KSR2, LATS1, LEO1, LGALS3, LIMA1, LIMK1, MAD2L1, MAGEA2, MAGOH, MAGOHB, MAP2K1, MAP2K2, MAP2K3, MAP2K6, MAP2K7, MAP3K6, MAP3K7, MAP4K1, MAPK12, MAPK14, MAPKAPK5, MAST1, MATK, MCL1

Column: ACEL-23-e14270-s002.docx-6-MCRS1
Genes (67): CAVIN1, MDH1, MECP2, MMP9, MOB3A, MORC3, MVK, MXD4, MYC, MYLK, NADK, NANOG, NDRG1, NEK1, NEK4, NEK6, NFE2L2, NINJ1, NOTCH3, NOX4, NR2E1, NTN4, NUAK1, OTX2, P3H1, PAK4, PATZ1, PBRM1, PCGF2, PDCD10, PDIK1L, PDPK1, PDZD2, PEBP1, PEX19, PIAS4, PIK3C2A, PIK3R5, PIM1, PKM, PLA2R1, PML, PMVK, PNPT1, POT1, POU5F1, PPM1B, PPM1D, PRKCD, PRKCH, PRMT6, PROX1, PRPF19, PSMB5, PSMD14, PTTG1, RAD21, RAF1, RB1, RBP2, RBX1, RNASEL, RPS6KA6, RSL1D1, RUNX1, RUVBL2, SENP1

Column: ACEL-23-e14270-s002.docx-6-SENP2
Genes (67): SENP7, SERPINE1, SFN, SGK1, SIK1, SIN3B, SIRT1, SIRT6, SIX1, SLC13A3, SLC16A7, SMARCA4, SMARCB1, SMG1, SMURF2, SNAI1, SOCS1, SOD1, SORBS2, SOX2, SOX5, SP1, SPIN1, SPOP, SRC, SREBF1, SRSF1, STAT5B, STK32C, STK40, SUPT5H, SYK, TACC3, TBX2, TERF2, TERT, TFAP4, TFDP1, TGFB1I1, TLR3, TMSB4X, TNFSF13, TNFSF15, TOP1, TP53, TP63, TPR, TRIM28, TRPM8, TXN, TXNIP, TYK2, UBTD1, USP1, VEGFA, VENTX, WNT16, WNT2, WRN, WT1, WWP1, XAF1, YAP1, YPEL3, ZFP36, ZMAT3, ZNF148
